Paper: PMC10909374
Source: Rummagene, which extracts columns of genes from supplementary tables. Genes are given as human symbols even where the study used another organism, and not in the table's order.

Column: dmso-17-997.nxml-Table_2-Gene_name
Genes (10): APBA3, KDM7A, LYPLA2, MPND, PDK2, RHBDD2, SPAG9, UQCRC1, WDR54, ZNF200
